Paper: PMC9524011
Source: Rummagene, which extracts columns of genes from supplementary tables. Genes are given as human symbols even where the study used another organism, and not in the table's order.

Column: 40364_2022_Article_419.nxml--Diseases
Caption: also modulate various cancer cell behaviors [43]. As shown in Fig. 1 and Table **2**  Roles of miR-637 in vivo and in vitroGBM/LGGHMGA1CDK6GBMPTCAKT1TCNSCLCGCAPLNMMP19HCCUSP21CRCWNT1PDACCHOLCTSBOSCCNUPR1ccRCCOCPLXNB2TNBCAKT3CCaSaOSHDAC4MMCML
Genes (16): AKT1 AKT3 APLN BCR BGLAP CDK6 CTSB GC HDAC4 HMGA1 HYCC1 MMP19 NUPR1 PLXNB2 USP21 WNT1
